Paper: PMC7937724
Source: Rummagene, which extracts columns of genes from supplementary tables. Genes are given as human symbols even where the study used another organism, and not in the table's order.

Column: fimmu-12-622051.nxml--Gene
Caption: are shown in Figure 1 and the top 20 SNVs identified are listed in **Table 2**  The results for the 20 best hits in the genome wide association with study anti-A. lumbricoide IgE/IgG4GPR158IntergenicLOC105376244SMARCA2OSBPL10KAZNSORBS2CASC6WSB1
Genes (6): SMARCA2, KAZN, SORBS2, OSBPL10, GPR158, WSB1
